Paper: PMC12066386
Source: Rummagene, which extracts columns of genes from supplementary tables. Genes are given as human symbols even where the study used another organism, and not in the table's order.

Column: 12672_2025_2578_MOESM1_ESM.pdf-0-KRAS; 12672_2025_2578_MOESM1_ESM.pdf-0-KRAS_1
Genes (14): ARID1A, CDKN2A, GNAS, HECW2, MUC16, PCDH15, RIMS2, RNF43, RYR1, SMAD4, TGFBR2, TNXB, TP53, TTN
